Gene lists read by software from the paper's tables and supplementary files (Rummagene). Names were converted to human gene symbols, whatever the organism studied; row order is not kept.

Genes (5): ANTXR2 ART3 DLK1 EHMT2 RGMA
Column: 41467_2025_Article_64146.nxml-Table_2-Gene_symbol

Genes (2043): A1BG A4GALT AASDHPPT ABHD10 ABHD14A ACADM ACAN ACHE ACOT12 ACOT8 ACSS2 ACTMAP ACTN2 ACTN4 ACVRL1 ACYP2 ADA2 ADAM10 ADAM12 ADAM17 ADAM19 ADAM22 ADAM23 ADAMTS3 ADAMTSL1 ADCYAP1 ADCYAP1R1 ADGRB1 ADGRB2 ADGRE2 ADGRE5 ADGRF1 ADGRF5 ADH1C ADH5 ADH6 ADH7 ADIPOQ ADM ADM2 ADSS1 AFAP1L1 AFAP1L2 AFM AFP AGER AGGF1 AGO1 AGO3 AGR2 AGT AHSG AIF1 AIPL1 AK4 AKAP7 AKR1B1 AKR1C4 AKT1 AKT2 AKT3 ALCAM ALDH2 ALDH5A1 ALDH7A1 ALDOA ALDOB ALDOC ALKAL2 ALOX15B ALPL AMBP AMH AMIGO1 AMPH AMY2A ANG ANGPT1 ANGPTL1 ANGPTL3 ANGPTL8 ANKRA2 ANKRD16 ANKRD2 ANKRD27 ANP32B ANTKMT ANTXR1 ANTXR2 ANXA2 ANXA3 ANXA8 AOC2 AOC3 AP1AR APCS APLN APLP1 APOA1 APOA2 APOA5 APOBEC2 APOC2 APOE APOL1 APOL2 APOL3 ARG2 ARHGAP36 ARHGDIA ARHGDIB ARHGEF10 ARHGEF2 ARHGEF7 ARID3C ARL11 ARL15 ARL4D ARL5A ARL5B ARL6 ARL6IP1 ARMC10 ARMC5 ARPC2 ARSB ARSK ART3 ASAH1 ASAH2 ASB8 ASB9 ASF1B ASPA ASPH ASPN ATF5 ATF6 ATF6B ATG4C ATL3 ATOH1 ATP13A1 ATP1B1 ATP1B2 ATP1B4 ATP2A3 ATP5MF ATP5PB ATP5PF ATXN10 AURKB B2M B3GALT5 B3GAT1 B3GAT3 B3GNT2 B3GNT8 B4GALNT1 B4GALT1 B4GALT2 B9D2 BACH1 BAG2 BAG3 BAG6 BAGE3 BAMBI BASP1 BCAM BCAN BCAP29 BCAT2 BCHE BCL2L10 BDP1 BEND6 BGN BIN1 BIN3 BIRC5 BLOC1S1 BLOC1S2 BLOC1S5 BMP1 BMP3 BMP4 BMP5 BMP6 BMP7 BMP8B BMPER BMPR1B BMPR2 BNIP3L BOC BOLA1 BOLA2 BOLA3 BORCS5 BPIFB1 BPNT2 BRAF BRD2 BRF1 BRICD5 BRMS1L BROX BRPF1 BRSK2 BST1 BTC BTG2 BTN2A2 BUD31 BZW2 C11orf68 C17orf78 C1QC C1QL2 C1QL3 C1QTNF3 C1QTNF4 C1QTNF5 C1QTNF9 C1R C1S C1orf115 C20orf202 C2orf66 C3orf18 C4BPA C5 C5orf46 C5orf63 C9 CA10 CA11 CA3 CA5B CA9 CABP2 CACNA2D3 CACNB3 CACNB4 CADM1 CADM2 CALB2 CALCOCO2 CALN1 CALY CAMK1D CAMK2A CAMK2B CAMK2D CAMK2N2 CAMKK1 CAMP CAPN2 CAPN3 CAPNS1 CARD19 CARD9 CARS1 CBLN1 CBLN4 CBR1 CBX2 CBX5 CCDC43 CCDC80 CCK CCL1 CCL14 CCL15 CCL16 CCL18 CCL19 CCL21 CCL22 CCL23 CCL25 CCL28 CCL3L1 CCL5 CCL8 CCN1 CCN3 CCN5 CCNB2 CCNH CCPG1 CD109 CD14 CD163 CD2 CD200R1 CD209 CD22 CD244 CD248 CD28 CD300C CD300LG CD34 CD36 CD37 CD44 CD48 CD55 CD58 CD6 CD68 CD7 CD72 CD80 CD86 CD8A CD8B CD93 CD99L2 CDA CDC25B CDCP1 CDH1 CDH11 CDH12 CDH17 CDH3 CDH5 CDH6 CDK20 CDKN1B CDKN3 CDNF CDON CDX1 CDYL2 CEBPB CELA1 CELA2A CENPW CEP76 CERS5 CETP CFAP300 CFB CFD CFH CFHR1 CFHR4 CFHR5 CHAD CHCHD10 CHFR CHIA CHIT1 CHKB CHL1 CHMP6 CHN1 CHP1 CHRDL1 CHRDL2 CHST15 CHST2 CILP CILP2 CINP CKM CKMT2 CKS1B CLCA2 CLDN1 CLEC3B CLEC4A CLEC4C CLEC6A CLIC3 CLIC5 CLK2 CLMP CLN5 CLPSL1 CLSTN2 CLSTN3 CLU CLUL1 CLYBL CMA1 CMBL CMC4 CNDP1 CNDP2 CNGA2 CNGB1 CNN1 CNN2 CNOT9 CNPY4 CNTFR CNTN1 CNTN2 CNTN3 CNTN4 CNTNAP2 COA3 COA4 COL10A1 COL11A2 COL15A1 COL1A1 COL20A1 COL28A1 COL2A1 COL3A1 COL5A1 COL6A1 COL6A2 COL6A3 COL9A1 COLEC10 COLEC12 COMMD10 COMMD5 COMP COPS8 COQ5 COQ7 COX19 COX4I2 COX5A COX7A2L CP CPA2 CPB1 CPB2 CPLX1 CPLX2 CPLX3 CPM CPN2 CPNE6 CPOX CPQ CPT1B CR1 CR2 CRADD CRAT CRCP CREB1 CREBZF CRELD1 CREM CRIM1 CRIP1 CRIPT CRLF2 CROT CRP CRPPA CRTAC1 CRTAM CRYGC CS CSDE1 CSF1R CSF2 CSF3 CSMD1 CSMD2 CSNK1A1L CSNK1G1 CSRP3 CST5 CST6 CST8 CSTF1 CTAG1A CTHRC1 CTNNB1 CTRB1 CTRB2 CTRC CTSB CTSD CTSK CTSO CUEDC1 CUL1 CUTA CXCL11 CXCL3 CXCL6 CXCL8 CYB561D1 CYB5D2 CYB5R3 CYBC1 CYCS CYLD CYP3A4 CYRIA CYSRT1 CYTH4 DAXX DBT DCAF11 DCBLD1 DCC DCK DCLK1 DCLK3 DCPS DCT DCTPP1 DCUN1D2 DDIT4 DDR1 DDX23 DECR2 DEFB1 DEFB104A DEFB108B DEFB112 DEFB121 DEFB128 DEFB132 DEFB135 DEFB4A DES DFFA DHRS9 DHX9 DIRAS3 DKK1 DKK2 DKK4 DLAT DLD DLG2 DLK1 DLL3 DLST DMKN DMRTB1 DNAJA2 DNAJA4 DNAJB11 DNAJB13 DNAJB14 DNAJB4 DNAJC10 DNAJC18 DNAJC5B DNASE1L2 DNASE2B DNM1L DNM2 DOK1 DPEP1 DPH2 DPH5 DPH7 DPP4 DPP6 DPY30 DPYS DPYSL3 DPYSL4 DRAP1 DSC1 DSG1 DSG2 DSG3 DSG4 DTD1 DTNA DUSP28 DUSP29 DUSP3 DUSP4 DUSP6 DYTN ECE1 ECHDC1 ECI1 ECI2 ECRG4 EDA EDF1 EDIL3 EEA1 EEF1A1 EEF1D EEF1G EFCAB14 EFEMP1 EFNA2 EFNA4 EFNA5 EFNB1 EGFL6 EGFLAM EGFR EGLN2 EGLN3 EHMT2 EIF3G EIF4G1 EIF4G2 ELANE ELAVL2 ELFN2 ELL EMC1 EMILIN3 ENAH ENG ENGASE ENO3 ENPP2 ENPP5 ENTPD1 ENTPD3 EOLA1 EPHA1 EPHA10 EPHA2 EPHA3 EPHA4 EPHA5 EPHA7 EPHB1 EPHB2 EPHB3 EPHB6 EPS8L3 ERBB3 ERLIN1 ERP29 ESAM ESD ETNK2 EVA1C EWSR1 EXD1 EXOG EXOSC5 EXOSC8 EXTL2 EZH2 EZR F10 F5 F9 FAAH2 FABP4 FAM110A FAM151A FAM162A FAM163B FAM171A1 FAM171B FAM204A FAM20C FAM219B FAM89B FANK1 FAP FARS2 FASLG FBL FBP2 FCAR FCER2 FCGR2A FCGR2B FCGRT FCHSD1 FCMR FCN3 FCRL1 FCRL4 FCRL6 FDCSP FDX2 FETUB FGB FGD2 FGF17 FGF18 FGF8 FGF9 FGFBP3 FGFR1 FGG FGL1 FH FHOD1 FIS1 FKBP14 FKBP4 FKBP7 FLII FLNA FLRT1 FLRT2 FLT3LG FMOD FMR1 FNTA FOLR2 FOXP3 FOXP4 FREM1 FRZB FSTL1 FSTL3 FTH1 FTHL17 FTL FTO FUBP1 FURIN FUT9 FZD10 FZD7 G3BP1 G3BP2 G6PD GAB1 GAGE2B GALNS GALNT1 GALNT11 GALNT13 GALNT14 GALNT16 GARS1 GAS1 GAS7 GATAD1 GBP2 GBP5 GBP6 GC GDAP1L1 GDF10 GDF15 GDF2 GEM GFAP GGPS1 GGT5 GH2 GHR GHRL GIPC1 GK5 GLDN GLIPR2 GLRX GLRX2 GLS GLTPD2 GLUL GMDS GNAQ GNG11 GNPTG GOLM1 GOLM2 GOSR1 GOT2 GPC2 GPC3 GPC6 GPD1 GPD1L GPHN GPI GPNMB GPR26 GPR68 GPT GRAP GRB14 GRB7 GREM2 GRHPR GRN GRPEL1 GSK3A GSKIP GSN GSR GSS GSTA4 GSTM4 GSTT2B GTF2A2 GTPBP10 GXYLT1 GZMA GZMK HABP2 HACL1 HADH HAMP HAPLN1 HAPSTR1 HAVCR2 HBD HBQ1 HBZ HCLS1 HDAC6 HDAC8 HDGFL3 HECW2 HEPACAM2 HEPHL1 HERC1 HERC4 HERC5 HES1 HES6 HEY1 HGD HGFAC HHEX HHLA2 HIBCH HIP1R HJV HK1 HLA-DRB3 HLA-G HMG20A HMGB1 HMGB3 HMGN3 HMOX2 HNMT HNRNPAB HNRNPC HNRNPLL HOMER1 HOMER2 HOPX HOXC11 HP HPCAL1 HPGDS HPRT1 HPX HRAS HRK HS2ST1 HS3ST3A1 HS3ST5 HS6ST1 HS6ST3 HSCB HSD17B11 HSDL2 HSP90AA1 HSP90AB1 HSPA13 HSPA1A HSPA1B HSPA2 HSPA5 HSPA6 HSPA8 HSPA9 HSPB1 HSPB3 HSPB6 HSPBP1 HSPE1 HSPG2 HTN3 HTR6 HTRA2 HUS1 IAPP IBSP ICAM1 ICAM2 ICAM4 ICAM5 ICOSLG ID2 IDI2 IDO1 IER3 IFIT3 IFNA16 IFNA2 IFNA4 IFNA6 IFNAR1 IFNB1 IFNGR1 IFNL3 IFNLR1 IFT38 IGDCC4 IGF1 IGF1R IGF2 IGF2R IGFALS IGFBP1 IGFBP2 IGFBP5 IGFBP6 IGFBPL1 IGFL3 IGLL1 IGLON5 IGSF11 IGSF3 IGSF8 IL10 IL10RA IL11RA IL12B IL12RB2 IL13RA1 IL15 IL15RA IL17RA IL17RB IL17RD IL17RE IL1B IL2 IL22 IL22RA2 IL26 IL27RA IL2RB IL31RA IL38 IL3RA IL5RA IL6R IL6ST IL7 IL9 ILF3 ILKAP IMPDH1 INA INHBB INHBC INIP INPP4B INPP5F INSR IQCF3 IRF1 IRF8 ISG15 ISL1 ISLR2 ISOC1 ITGA2 ITGA5 ITGB2 ITGB6 ITIH1 ITIH3 ITIH5 ITLN1 ITM2A ITM2B ITPA ITPRIPL1 JAM2 JAML JPH1 JPT1 JUN JUP KAZALD1 KBTBD11 KCNA10 KCNE5 KCNF1 KCNG4 KCNIP1 KCNN1 KCNRG KCTD10 KCTD17 KCTD2 KDM1A KEAP1 KERA KHDRBS2 KHSRP KIAA1549L KIF16B KIF3C KIR2DL1 KIR2DL3 KIRREL1 KIRREL2 KIRREL3 KISS1 KITLG KL KLF9 KLHL12 KLHL13 KLHL41 KLK10 KLK13 KLK3 KLK5 KLK6 KLRF1 KNG1 KPNA2 KREMEN1 KREMEN2 KRT17 KXD1 KYAT1 L1CAM L3HYPDH LACC1 LAG3 LAMA3 LAMA4 LAMP1 LANCL1 LARGE1 LBP LCAT LCE3B LCN1 LCN10 LCP1 LDHB LDHC LECT2 LEP LEPR LGALS2 LGALS8 LGR4 LGR5 LIFR LILRA3 LILRA4 LILRA6 LILRB1 LILRB2 LILRB3 LIMA1 LIN7B LINGO3 LIPG LMAN2 LMNB2 LMO3 LOC102724197 LPL LPO LRFN1 LRFN2 LRFN4 LRFN5 LRP1 LRP1B LRP2BP LRP4 LRP5 LRP6 LRP8 LRRC15 LRRC25 LRRC3B LRRC4 LRRC4C LRRC74A LRRK2 LRRTM2 LRRTM4 LRTM1 LSAMP LSM4 LTB4R LTBP4 LUM LY75 LY9 LYPD8 LYPLAL1 LYVE1 LYZL2 MACROH2A1 MAD1L1 MAD2L1 MAG MAGEA4 MAGI2 MAGIX MAMDC2 MAN1A2 MAN1C1 MANBA MAP1LC3B MAP1LC3B2 MAP2K1 MAP2K2 MAP2K4 MAP2K6 MAP3K3 MAP6D1 MAPK12 MAPK14 MAPK8 MAPK9 MAPRE3 MAPT MARCKSL1 MARCO MAST4 MATN2 MATN3 MATN4 MAZ MBL2 MCAM MCEE MCEMP1 MCF2L MCL1 MDGA1 MDGA2 MDH1 MDH2 ME1 ME2 MED10 MED20 MED28 MEOX1 MEOX2 MET METAP2 METTL24 MFAP2 MFAP3L MFAP5 MFGE8 MGAT3 MGAT4A MGAT4B MGAT5 MICA MICALL1 MICALL2 MICB MICU3 MINPP1 MLF1 MLIP MLX MLYCD MMP10 MMP12 MMP19 MMP2 MMP3 MOCOS MOCS3 MOG MORF4L2 MPI MPL MPO MPST MPZ MPZL2 MRC2 MREG MRM1 MRPL10 MRPL12 MRPL28 MRPL52 MRRF MSANTD2 MSI2 MSMP MSR1 MST1R MTCP1 MTHFD2 MTHFD2L MTHFSD MTMR1 MUSK MUSTN1 MUTYH MXRA8 MYBPC1 MYBPC2 MYBPH MYCBP MYG1 MYL11 MYL3 MYL6B MYL7 MYOM2 MYOM3 MYRF MYZAP MZB1 MZT2A N4BP2L2 NAA20 NAAA NAALADL1 NAGK NAGPA NAIF1 NARF NAT1 NAT14 NAXE NBL1 NCAM1 NCAM2 NCAN NCBP1 NCMAP NCR1 NDC80 NDE1 NDST1 NDUFA2 NDUFA5 NDUFAF8 NDUFB11 NDUFB6 NDUFV2 NECAB1 NECAB3 NECTIN1 NECTIN3 NEGR1 NELL2 NEO1 NETO1 NFASC NFATC1 NFKBIA NIF3L1 NIPAL4 NISCH NLGN1 NLGN2 NLGN3 NLGN4X NMI NMT1 NMT2 NNMT NOG NONO NOTCH1 NOTCH2 NOTCH3 NOTUM NPIPB3 NPPB NPTN NPTX2 NPTXR NPY NQO2 NR1H2 NR3C1 NRAS NRCAM NRG1 NRG3 NRL NRXN1 NRXN3 NSF NSL1 NT5C NT5C3B NT5DC3 NT5E NT5M NTAQ1 NTF3 NTM NTMT1 NTN4 NTNG1 NTRK1 NTRK2 NTRK3 NUBP2 NUDC NUDCD3 NUDT16 NUDT16L1 NUDT21 NXPH3 NXT1 OAF OASL OBP2B OCIAD1 OCRL OGFR OIT3 OLA1 OLAH OLFM2 OLFM3 OLFML3 OMD OMG OPCML OPTC OSBP OTUD7B OTULIN OXCT1 OXSM OXT P4HA1 PABPC3 PABPC4 PACSIN3 PADI2 PAK3 PALM PAM PAPPA2 PAPSS1 PARP11 PAWR PAX3 PAXIP1 PCDH10 PCDH17 PCDH8 PCDH9 PCDHA4 PCDHAC2 PCDHGA1 PCDHGA10 PCDHGA2 PCDHGC3 PCK1 PCNA PCSK1 PCSK1N PCSK2 PCTP PCYOX1 PDCD1 PDCD5 PDCD6IP PDCL2 PDE11A PDGFA PDGFB PDGFD PDGFRA PDGFRL PDHA2 PDHX PDLIM3 PDLIM4 PDLIM5 PDYN PDZK1 PECAM1 PELI1 PENK PET117 PEX14 PF4V1 PFDN2 PFDN5 PFKFB3 PFKFB4 PFKM PFN4 PGLYRP2 PGLYRP3 PGM1 PGM5 PGP PGPEP1 PGR PGRMC1 PGRMC2 PHB2 PHETA2 PHEX PHOSPHO1 PHOSPHO2 PHYH PHYHD1 PI15 PI3 PIANP PICK1 PIK3C3 PIK3CG PIK3IP1 PITPNA PITPNB PITX3 PKDCC PLA2G2A PLAT PLAU PLBD2 PLCB1 PLCD1 PLCG1 PLEKHM2 PLG PLTP PLVAP PLXDC2 PLXNA1 PLXNB2 PLXNC1 PMEL PML PMPCA PNLIP PNLIPRP1 PNLIPRP2 PODXL2 POFUT3 POGLUT3 POLM POLR1C POLR2M POMC POMGNT2 POR POSTN POU2F1 PPIC PPIF PPM1A PPM1D PPM1F PPP1CC PPP1R10 PPP1R1A PPP1R2 PPP1R27 PPP1R42 PPP2R3A PPP2R5A PPP2R5D PPP3R1 PPP3R2 PPP4C PRC1 PRDX3 PRG2 PRG3 PRKACA PRKAR1A PRKAR1B PRKAR2B PRKN PRKRA PRLH PRLR PRMT2 PRND PROC PROCR PROK1 PROM1 PROS1 PRPF19 PRR15 PRR16 PRSS1 PRSS2 PRSS3 PRSS35 PRSS8 PRTG PRTN3 PSAP PSAPL1 PSD PSG11 PSG5 PSG7 PSMA1 PSMA4 PSMA7 PSMB2 PSMB4 PSMB9 PSMD10 PSMD11 PSMD6 PSMD7 PSME3 PSMG4 PSPC1 PTGES3 PTGFRN PTH PTK6 PTK7 PTN PTP4A1 PTP4A2 PTP4A3 PTPMT1 PTPN1 PTPN11 PTPRD PTPRJ PTPRN PTPRR PTPRU PTRH2 PTX3 PUF60 PXYLP1 PYCARD PYCR2 QDPR QPCTL QSOX2 QTRT1 RAB17 RAB24 RAB27A RAB39B RAB3D RAB4A RAD18 RAD23B RAD51D RAF1 RALA RALYL RANBP3 RAPGEF1 RAPGEF5 RASSF5 RB1 RBBP6 RBBP9 RBFOX1 RBFOX2 RBL2 RBM19 RBM24 RBM46 RBP1 RBP4 RBP7 RCAN3 RCN3 RDH12 RDH16 RDX REG3A RELB RELT REM1 REN RER1 RERG RET RETNLB RETREG1 REXO2 RFX5 RFXAP RGMA RGMB RGS19 RGS3 RGS4 RGS8 RHOG RHOT1 RHPN2 RIC3 RIPK2 RNASE4 RNF128 RNF141 RNF24 RNF31 RNF8 RNGTT RNPEP ROBO1 ROBO2 ROBO4 ROR1 ROR2 RPIA RPLP2 RPN1 RPP30 RPS19 RPS6KA1 RRAD RRAGC RRM2B RSPO3 RTL6 RTN4R RTN4RL1 RXFP1 RYBP RYK S100A14 S100A16 S100A9 S100Z SAA1 SAA4 SAMD12 SAMD4B SAMHD1 SAP18 SAR1A SAR1B SARS1 SATB2 SAXO6 SCAMP5 SCARA3 SCFD1 SCG3 SCGB1D1 SCGB1D2 SCIN SCLY SCN2B SCN3B SCO2 SCT SCUBE3 SDC3 SDF2 SDHAF1 SDHAF2 SEC14L4 SEL1L2 SELENOF SELENOW SELL SELPLG SEMA3C SEMA4C SEMA4D SEMA4F SEMA4G SEMA5A SEMA6C SEMA6D SEMA7A SENP8 SEPHS1 SEPTIN11 SERAC1 SERF1A SERF2 SERPINA11 SERPINA12 SERPINA3 SERPINA7 SERPINA9 SERPINB2 SERPINB9 SERPINC1 SERPIND1 SERPINF1 SET SETD3 SEZ6L SFRP2 SFRP4 SFRP5 SFTPD SH2D1B SH3BGRL SHANK1 SHBG SHD SHISA2 SIGLEC12 SIGLEC14 SIGLEC5 SIRAL1 SIRPA SKIL SLAMF6 SLAMF7 SLC14A1 SLC22A16 SLC26A7 SLC30A3 SLC35G2 SLC41A2 SLC4A8 SLC5A8 SLC6A9 SLIT2 SLIT3 SLITRK1 SLITRK3 SLITRK5 SLPI SMAD2 SMAD4 SMIM24 SMIM9 SMOC1 SMOC2 SMPDL3A SMR3A SNAP25 SNCG SNRNP25 SNRPC SNRPD3 SNRPG SNTA1 SNUPN SNX17 SOCS3 SOD2 SOD3 SORCS1 SOX10 SOX6 SPA17 SPAG11A SPAG7 SPANXN3 SPAST SPATA20 SPATA24 SPATA31D4 SPATA33 SPATA46 SPDEF SPHK2 SPI1 SPIN1 SPINK4 SPINK9 SPINT3 SPSB1 SRFBP1 SRL SSNA1 ST3GAL1 ST3GAL2 ST3GAL6 ST6GAL1 ST6GAL2 ST6GALNAC2 ST6GALNAC6 ST8SIA2 STAB2 STAMBP STAMBPL1 STAP1 STAT3 STAU1 STIM1 STK16 STK17B STUB1 STX1A SULF2 SULT1C2 SULT2B1 SUMF2 SUN5 SWAP70 SYNE2 SYNJ2BP SYT11 SYT6 SYTL4 TAC4 TAF15 TAF8 TAFA4 TAGLN TAGLN2 TAPBP TAX1BP1 TAX1BP3 TBX3 TCAP TCEA2 TCEAL2 TCEAL4 TCEAL8 TCF21 TCL1A TCL1B TCP11 TCP11L1 TEAD3 TEAD4 TEC TEX29 TFF1 TFF2 TFRC TGFBI TGFBR3 TGIF2LY THAP4 THBS3 THBS4 THSD1 THSD7A THY1 TIAM1 TIFA TIGIT TIMD4 TIMM10 TIMM10B TIMM8A TIMP1 TIMP2 TIMP4 TIPRL TK1 TK2 TKT TLE5 TLL1 TLN2 TLR1 TLR2 TLR3 TLR5 TMCC3 TMEM132A TMEM132B TMEM132C TMEM132D TMEM167A TMEM185A TMEM190 TMEM221 TMEM225B TMEM38B TMEM52B TMEM59L TMEM9 TMPRSS6 TNC TNF TNFRSF10B TNFRSF14 TNFRSF17 TNFRSF18 TNFRSF19 TNFRSF21 TNFRSF4 TNFRSF9 TNFSF11 TNFSF12 TNFSF13B TNFSF14 TNFSF18 TNFSF8 TNIP1 TNMD TNNI2 TNNI3 TNNT3 TNXB TOM1L2 TOMM20 TOMM20L TOR1AIP1 TP53I3 TPI1 TPM3 TPRKB TPSAB1 TPSG1 TRABD2A TRAF4 TRAPPC2 TRAPPC3 TRAPPC5 TRAPPC6B TREM2 TREML2 TRIL TRIM21 TRIM40 TRIM72 TRIM9 TRMT6 TRPT1 TSEN15 TSEN34 TTC36 TTC9 TTC9B TTN TXNDC12 TXNIP TXNL1 TXNL4A TXNRD1 TYRO3 TYRP1 UAP1 UBA3 UBD UBE2A UBE2B UBE2D1 UBE2D2 UBE2D3 UBE2G2 UBE2S UBE2T UBL3 UBQLN2 UBQLN4 UBXN4 UCMA UFD1 UGP2 UGT1A1 UGT1A8 UGT2B15 UMODL1 UNC119B UNC5A UNC5B UNC5C UNC5D USP10 USP2 USP21 USP25 USP46 UST UTP6 UTS2 UXS1 VAMP4 VAMP8 VAPA VAV3 VCAM1 VCX VCX3A VEGFB VEGFD VIL1 VILL VLDLR VOPP1 VPS25 VPS26A VPS4B VSIG10 VSIG2 VSIG8 VTN VWA2 VWC2 WARS1 WARS2 WDR48 WDR5 WFIKKN2 WIF1 WNT10B WNT16 WNT3A WNT5A WNT5B WWOX XBP1 XCL2 XXYLT1 YES1 YWHAE YWHAG YWHAH ZBTB16 ZC3H8 ZCCHC17 ZDHHC4 ZFAND2B ZFAND3 ZFAND5 ZG16B ZHX2 ZHX3 ZNF175 ZNF18 ZNF264 ZNF415 ZNF566 ZNF593 ZPBP ZWILCH
Column: 41467_2025_64146_MOESM3_ESM.xlsx-Supplementary_data_1-EntrezGeneSymbol

Genes (19): ANGPT2 APOA4 APOC3 APOE ASAH2 CDA CFB DLD EHMT2 HJV LINGO1 MFGE8 RGMA SCARF2 SPINT1 ST8SIA1 TGFBR3 TP53I11 WIF1
Column: 41467_2025_64146_MOESM4_ESM.xlsx-Efficacy_Wiki_Pathways-Genes

Genes (39): ANGPT2 ANTXR2 APOA4 APOC3 APOE ART3 ASAH2 CDA CFB CHCHD7 CRYZL1 DCUN1D5 DLD EHMT2 HBQ1 HJV LINGO1 LYPD3 LYVE1 MFGE8 MSMP NDUFA2 NDUFV2 NPTX2 NXPH2 OLFM2 PEX14 PI3 PLA2R1 RGMA RNASE3 SCARF2 SFTPD SPINT1 ST8SIA1 TGFBR3 TMCC3 TP53I11 WIF1
Column: 41467_2025_64146_MOESM5_ESM.xlsx-Supplementary_data_3-EntrezGeneSymbol

Genes (150): ADA2 ADAM22 ADAM23 ADGRB1 AFM AGER ALCAM AMH AMIGO1 ANG AOC2 AOC3 APOA2 APOA5 APOL1 B3GAT3 B3GNT2 BTN2A2 C1QC C1orf56 CA11 CCDC80 CCL21 CCL22 CD163 CD200R1 CD28 CD48 CD72 CD86 CDH17 CDH5 CDON CHAD CHL1 CILP2 CLEC4C CNDP1 CNTN4 COL6A1 COL6A5 COLEC12 COX7A2L CPM CR1 CR2 CRTAM CSF1R CXCL11 CYTH3 DPEP1 ENPP2 EPHA5 EPHB1 EPHB2 FAP FASLG FCER2 FCGR3B FCMR FCRL1 FCRL4 FDCSP FKBP7 FMOD FOLR2 GBP1 GGH GOLM2 GPNMB GRN GZMA HABP2 ICAM1 ICAM2 IGF1 IGFALS IGFBP1 IGFBP2 IGFBP5 IGLL1 IL11RA IL12B IL18BP IL22RA2 IL2RB IL3RA INHBC ITIH1 JAM2 JAML KIAA1549L KLK10 LEPR LILRA1 LILRA4 LILRB1 LRRC15 LRRC4 LSAMP LUM LY75 LY9 MARCKSL1 MATN4 MDGA1 MINPP1 MMP12 MMP19 MMP3 MSR1 NDST1 NECTIN1 NEO1 PAM PCDH9 PLXNA1 PLXNB2 PLXNC1 POMC PPIC PPIE PTK7 PTN RBL2 RBP4 RET ROBO1 ROBO2 SELL SEMA4D SEMA6D SEMA7A SERPINA7 SERPINA9 SFRP5 SIGLEC6 SLAMF6 SLITRK5 STK4 TCL1A THBS2 THBS4 THY1 TIMD4 TNFRSF21 TNFSF13B TREML2 VCAM1 VWC2
Column: 41467_2025_64146_MOESM6_ESM.xlsx-Supplementary_data_4-EntrezGeneSymbol

Genes (288): AASDHPPT ACOT12 ACTN2 ACYP2 ADAMTSL1 ADSS1 AGO3 AGT AK1 AKR1B1 AKT1 AKT3 ALB ALDOA ALDOC AMPH ANP32B ANTXR1 ANTXR2 APCS APOBEC2 APOL2 ART3 ASB9 ASF1B ASPA ASPN ATP5PF B4GALT1 BAG2 BAG3 BCAT2 BIN1 BMP4 BMP5 BMP6 BMP7 BOC BOLA3 BZW2 C11orf68 C1QTNF4 CAB39 CAB39L CACNB3 CACNB4 CALB2 CAMK2A CAMK2B CAMK2D CAMK2N2 CAPN3 CAPNS1 CCDC80 CCN5 CD14 CD209 CD248 CD55 CD93 CDNF CDON CFB CFH CFI CHCHD10 CHMP3 CHN1 CHP1 CHRDL1 CHRDL2 CILP2 CKM CLEC3B CLIC5 CLSTN2 COA4 COL11A2 COL15A1 COL28A1 COL2A1 COL5A1 COL6A1 COL6A3 COLEC12 COMP CPB2 CPN2 CRIM1 CRTAC1 CS CSRP3 CTH CTHRC1 CUEDC1 CUL1 CYB561D1 DCBLD1 DCTPP1 DDR1 DKK3 DLD DLK1 DNASE1L2 DPYSL3 DTNA DUSP29 ECI1 EHMT2 EMILIN3 ENPP5 EPHB2 F9 FABP3 FABP4 FAP FBLN7 FBP2 FCN3 FGFR1 FHOD1 FLRT1 FOLR2 FSTL1 FURIN G3BP2 GAS1 GHR GLIPR2 GLRX2 GOT2 GPD1 GPI GPT GRPEL1 GSN GSR GSS HJV HOMER1 HPCAL1 HPX HSPA1A HSPA1B HSPA2 HSPA8 IGDCC4 IGSF3 IL11RA INA ITIH2 JAML JPH1 KHDRBS2 KLHL41 KNG1 LDHB LEP LIPG LUM MAP1LC3A MAPK12 MAPK9 MARCKSL1 MATN2 MCL1 MDH1 MDH2 ME1 MET MLIP MMP2 MPI MRC2 MSI2 MUSTN1 MXRA8 MYBPC2 MYBPH MYL3 MYL6B MYOM2 MYOM3 NAXE NBL1 NCAM1 NDUFV2 NEGR1 NELL2 NNMT NT5M NUDCD3 NUDT16 NXT1 OMD OXCT1 PABPC3 PACSIN3 PAM PCSK2 PDHX PDLIM3 PEX14 PFDN2 PGM5 PGP PGPEP1 PHOSPHO1 PHPT1 PLCD1 POSTN PPP1R1A PPP2R5A PRKACA PRKAR1A PRKAR1B PRKAR2B PROCR PSMD6 PTK7 PTRH2 PUF60 QDPR RAB24 RARRES2 RBFOX1 RBFOX2 RBP1 RDX RET RFX5 RGMA RGMB RHOT1 RRAD S100A16 SCARF2 SDHAF2 SELENOW SFRP4 SHBG SHD SLIT3 SMOC2 SNCG SNRNP25 SNRPC SNRPG SPA17 SPAG7 SSR1 STUB1 SUMF2 SYNJ2BP TAF15 TCAP TEAD4 TF TGFBR3 THAP4 THBS3 THBS4 THSD7A TIMP2 TIMP4 TIPRL TKT TLN2 TMEM132A TMEM132C TNNT3 TNXB TOR1AIP1 TP53I3 TPI1 TPM3 TRIM72 TTC9 TTN TWSG1 TXNRD1 USP2 VAPA VILL VIT WARS1 WFDC6 ZFAND5
Column: 41467_2025_64146_MOESM7_ESM.xlsx-Supplementary_data_5-EntrezGeneSymbol

Genes (35): ANTXR2 ART3 ATF6 CAMK2A CAMK2B CDNF CES1 CILP2 CLEC3B CLIC5 CLSTN2 CYB561D1 DLK1 EHMT2 EIF4G1 ENPP5 FHOD1 FLRT1 HPGDS HYOU1 IGFBP6 LRRTM2 MUSTN1 MYBPC2 MYL11 MYOC NCAN NRP1 PTPRD RGMA RGS21 SLITRK4 SMOC2 SRL TMEM132B
Column: 41467_2025_64146_MOESM8_ESM.xlsx-Supplementary_data_6-EntrezGeneSymbol

Genes (20): ATF6 CAMK2A CAMK2B CILP2 CLIC5 CLSTN2 DLK1 EHMT2 ENPP5 FHOD1 FLRT1 HYOU1 IGFBP6 MYOC NCAN NRP1 PTPRD RGMA RGS21 SMOC2
Column: 41467_2025_64146_MOESM11_ESM.xlsx-Figure_4_Coefficients-target

Paper: PMC12518512
